Paper: PMC11067262
Gene lists read by software from the paper's tables and supplementary files (Rummagene). Names were converted to human gene symbols, whatever the organism studied; row order is not kept.

Column: 40364_2024_591_MOESM1_ESM.docx-3-gene; 40364_2024_591_MOESM2_ESM.xlsx-2-digit-Gene; 40364_2024_591_MOESM2_ESM.xlsx-4-digit-Gene; 40364_2024_591_MOESM2_ESM.xlsx-6-digit-Gene
Genes (8): HLA-A, HLA-B, HLA-C, HLA-DPA1, HLA-DPB1, HLA-DQA1, HLA-DQB1, HLA-DRB1

Column: 40364_2024_591_MOESM1_ESM.docx-4-gene
Genes (6): HLA-A, HLA-B, HLA-C, HLA-DPB1, HLA-DQB1, HLA-DRB1

Column: 40364_2024_591_MOESM1_ESM.docx-7-Gene
Genes (11): AGER, HLA-A, HLA-B, HLA-C, HLA-DQA1, HLA-DRB1, OR2I1, PBX2, PSORS1C1, RNF5, SYNGAP1
